Paper: PMC3366036
Gene lists read by software from the paper's tables and supplementary files (Rummagene). Names were converted to human gene symbols, whatever the organism studied; row order is not kept.

Column: v1.xml-Table_1-Gene-symbol
Genes (8): COMT, OPRM1, MC1R, ARRB2, UGT1A8, STAT6, ABCB1, UGT2B7
